Paper: PMC12709844
Gene lists read by software from the paper's tables and supplementary files (Rummagene). Names were converted to human gene symbols, whatever the organism studied; row order is not kept.

Column: 12870_2025_Article_7581.nxml-Table_2-Genotpe_code
Genes (6): GPANK1, C6orf47, MSH5, CLIC1, PRB3, BAG6
